Paper: PMC10985475
Gene lists read by software from the paper's tables and supplementary files (Rummagene). Names were converted to human gene symbols, whatever the organism studied; row order is not kept.

Column: mct-22-0479_table_s3_suppst3.xlsx-Sheet1-Gene_symbol
Genes (222): TBXA2R, HTR1E, PDE6G, ADORA2A, PPP3CA, FFAR3, MPPE1, PDE6C, RAPGEF4, PRKACB, AKAP13, AKAP5, HTR7, SMPDL3B, RGS2, PTGER4, FPR2, ADORA2B, ADCY6, CALML5, PDE4B, CAMK2B, GNAS, CREB5, PRKACA, PPP3R1, GRK4, AGTR1, GRM2, ADRA2A, NPY1R, OPRM1, CHRM3, MAP2K1, OPRD1, GNAI3, S1PR3, OPRK1, ADORA3, CNR1, MC5R, AKAP12, P2RY14, PDE8B, NPR3, DRD1, PDE8A, PKIB, AKAP1, MC2R, GRK2, DRD3, RGS14, PPP3R2, FSHR, ADCY8, PDE11A, RGS12, HCAR2, PDE12, MAPK1, AKAP11, CNGA3, AVPR2, PDE7B, CHRM5, FICD, PTGIR, PTH1R, PRKACG, RAF1, CNGB1, MAPK3, CNGA2, S1PR1, HRH2, GABBR1, HCAR3, SRC, AKAP10, ADRA2B, CREB3, CNGA4, GNAI1, APEX1, PKIG, DUSP9, RXFP4, DRD5, GNAI2, AKAP4, AKAP3, CNR2, CNGA1, PTGER3, AGTR2, GLP1R, ADCY4, ADRB2, CAMK2D, XCR1, PRKAR2A, PDE9A, HTR4, DUSP6, MC4R, PDE5A, AKAP17A, PDE1A, HTR5A, PDE6D, TAAR1, CNGB3, DUSP4, HTR1F, DRD4, RGS7, CREB3L4, PDE1B, CREB3L3, HTR1A, CAMK1G, AKAP6, P2RY12, ADCY3, APLNR, GRM6, ENPP6, ATF2, RAP1GAP, MC3R, RPS6KA1, PRKAR1B, ADCY1, TULP2, LHCGR, FPR1, CREBBP, PLD6, PDE4C, PDE6B, GNAL, ADORA1, ADRB3, TDP2, CRHR1, RGS10, NAPEPLD, AKAP7, PDE2A, GRM7, CREB1, ATF4, PDE7A, SSTR3, SMPDL3A, ADCY2, RAP1A, GPER1, PALM2AKAP2, HTR1D, VIPR2, DRD2, PDE1C, ADRB1, GRM4, CHRM2, ADCY7, CHRM1, CREM, PRKAR2B, HTR1B, BRAF, RAPGEF3, PRKAR1A, AKAP14, PDE4D, GRM3, PDE4A, MC1R, AKAP9, CXCR2, CCR4, CAMK1, CAMK2G, LPAR1, ADCY9, LTB4R, GDE1, P2RY13, GABBR2, RGS18, PDE3A, GPR17, PTGDR, PPP3CC, HRH3, PTGER2, ADRA2C, MAP2K2, RGS4, PDE6H, GDPD1, STAT3, PPP3CB, CHRM4, CAMK2A, ADCY5, ADCY10, DUSP1, PDE3B, AKAP8, PDE6A, CAMK1D, HTR6, PKIA, CAMK4, PDE10A, GRM8, VIPR1, OPRL1, GNAO1
